Paper: PMC8243924
Source: Rummagene, which extracts columns of genes from supplementary tables. Genes are given as human symbols even where the study used another organism, and not in the table's order.

Column: nqaa434_supplemental_file.docx-0-Supplementary_Table1_Description_of_fecal_host_mRNA_transcripts
Caption: **Supplemental Table 1**  Click here for additional data file
Genes (15): AQP9, BIRC3, CD53, CDX1, DECR1, DEFA6, HLA-DRA, IFI30, LYZ, MUC12, PIK3AP1, REG1A, REG3A, S100A8, SELL

Column: nqaa434_supplemental_file.docx-2-Supplementary_Table_3_Spearman_correlation_among_nontransformed_EED_biomarkers_Values_in_bold_are_statistically_significant_p_0_05
Caption: **Supplemental Table 1**  Click here for additional data file
Genes (17): AQP9, BIRC3, CD53, CDX1, DECR1, DEFA6, HLA-DRA, IFI30, LYZ, MPO, MUC12, PIK3AP1, REG1A, REG3A, S100A8, SELL, SERPINA1
